Gene lists read by software from the paper's tables and supplementary files (Rummagene). Names were converted to human gene symbols, whatever the organism studied; row order is not kept.

Genes (9): IL6 RUNX2 IL4 VEGFA ZEB1 SP7 IL10 SPP1 BGLAP
Column: ADVS-12-2503338-s002.docx-3-Gene_Name

Paper: PMC12245124
